Paper: PMC8474405 (part 4 of 11)
Gene lists read by software from the paper's tables and supplementary files (Rummagene). Names were converted to human gene symbols, whatever the organism studied; row order is not kept.

Column: mmc6.xlsx-T11-Gene_refGene
Caption: Patient SCLC 3 Annotated Mutations by Sample
Genes (562): NCOR2, CHRM2, PLXNB2, TMEM132D, SIRT7, GK5, FMO1, ZDHHC13, PCDHA5, EML5, TMEM145, ZNF691, C8orf34, SEC24D, GNL1, OR11H2, ITGAX, SYT6, PDE1C, FBXO36, MYH8, CACNA1S, DNMT3B, FEZ1, IRX4, LOXL2, CCDC91, RPS12, SCN2A, FAM78B, GCC1, PIK3CG, PAX4, RYR2, RGPD1, KIF26A, THBS2, GPI, UBN1, TLR3, FAM234B, CD86, PCDH10, ABCA13, LAMA2, TPTE, OR5AN1, PLEC, ZSCAN20, SPEG, GPR17, ADGRL3, MAP3K9, SHISA3, FOXP4, FBXL17, SYT12, MAP3K15, GRAMD1A, PRSS22, FAM47C, CROT, BFSP2, ATP2C1, MRAP, OAS2, GPATCH2L, MAGEB17, GRID2IP, RNF113B, TP53, CYTL1, TNFRSF4, AJUBA, RPLP0, STK39, VGLL2, ATP8B4, SLC26A7, TBX5, KCND2, SGPL1, SDCCAG8, NYAP1, DZIP3, NFRKB, HS6ST2, BANK1, TMC1, PLSCR5, RTL3, HTR7, EXOC3L2, QKI, GPX5, SLC30A8, TTC6, TTC27, CES4A, PCGF2, GLIS3, CPXM1, NPHP3, PCDHGC5, ZXDC, TDRD6, DDX53, CGNL1, CYRIB, TFAP2E, UBC, PARG, MEFV, PAK3, TRIM64B, OR52L1, SART1, ARAP1, ANHX, RASA2, GOLGA6B, CEP170, SYNE1, POLR2J3, PTH, CHRM1, TMTC4, NLRP3, TBC1D3B, MUC20, ADAD2, DRC1, ANKRD36, UGT2B17, TAAR2, INSL4, SPMIP3, ZNF28, ENAM, CCN2, ZCCHC4, EFR3A, MYB, OBSCN, MUC19, CRAMP1, OR2F2, STRN4, NALCN, SEC22B, NSL1, PCDH11X, ZNF175, DSG4, L3MBTL4, OR2T2, FAP, SOX17, ANAPC1, CNTNAP3, SH2B2, TAF1L, PLEKHH2, COL5A3, RBBP6, CFAP61, LRFN2, ADAMTSL1, GGTLC2, CDH11, TRIM51, SNRPB, KCNA5, IFT56, SLC17A6, CRISPLD1, SLC15A1, BCL2L14, IFNA17, DOCK10, TNK2, OR10G9, OR2M4, GOLGA6L4, GDF6, DENND6B, OR4A5, MYO18B, WASHC5, ZNF497, MMRN1, CSMD1, ARMC2, SPEF2, PDE6A, PAH, ABCC8, FHIP2B, AP1M2, CD300LG, SYT14, CDHR4, VWA5B1, RNF222, FGB, BLTP1, SPATA3, UGGT2, XPO1, COL14A1, OR12D2, NUP214, SORBS2, COL6A5, TBX15, CFAP44, UNC5A, USF3, WDR7, NUDT16L1, RASSF6, GABRB3, TPPP, ITPKC, CES3, EPS15, NGLY1, PRX, CSF3R, ROPN1, PLXNA2, SALL3, LRFN5, VCAN, CCDC141, CNR1, DIO2, TRPM8, LRTM3, LCN1, KIAA2012, LIX1, EPHA7, TEX15, NCAM2, CYP4F8, CALN1, HDC, PEAK1, TSPYL6, ANKRD17, FLNB, CD300LB, OR5W2, SLC2A3, SIGLEC6, BDKRB1, KCTD1, BNC2, AMFR, PUF60, ERC1, CLVS2, IDO2, SIGLEC14, ANKS1B, LINGO2, BCAM, CTAGE6, WDFY4, ST18, OR51A4, SMYD2, PLSCR1, CGREF1, DYRK2, CAPZA1, DNM3, PIK3R5, LRRC43, MUC12, USP29, USH2A, TMEM106A, WIZ, TESC, VPS13B, UBTFL1, ZNF211, FCN3, OR4K5, SDK1, OR51A2, FPR3, INTS13, DPYD, DDX54, NUP155, PDE4DIP, AUTS2, CHRM3, TSLIG3A, WBP11, AXDND1, SCAF11, COL4A2, DOCK4, ATP13A5, LRP1B, TRDN, SCAMP3, INSC, FRMD4A, OFD1, TCN1, NIT2, RPGR, SPTBN1, GUCY2C, PAPLN, SLC9A3, MLF1, GOLGA8N, TRA2A, NPIPB15, ATP2A3, EPS15L1, EFHD1, DZANK1, TRHDE, IL10RB, LAMA5, BAZ1B, CREG1, FCN1, GPR108, TTN, RGSL1, ZFHX4, SGCZ, TACC3, UNC93B1, HMCN1, HGF, C19orf73, HRNR, CUL1, RBM28, MEI4, MAGED1, OR6T1, TMED5, DNAH9, BARD1, ABTB2, HSPB7, MUC4, CARM1, FANCD2, BRF2, VWA3B, GPR61, NEK10, GOLGA3, NRXN1, B4GALNT2, CPNE4, OTOGL, AMOT, KRTAP10-4, HERC4, TSNARE1, MYH14, NOS3, CSN3, AP4B1, ITIH6, OR5AC2, ADAMTS3, TMCO4, SCN10A, TRMT9B, COL10A1, SYCP2, LARP7, SLC15A4, TRIM9, DOC2A, HECTD4, RPTOR, DUSP19, GOLGA8O, MTHFD1L, AMPD1, SAMD4A, LTV1, POTEM, TMEM170A, SIPA1L3, TLN2, CSMD3, HECTD3, FIG4, IGSF3, SLC14A2, CIB2, TBX18, SNAP91, NPR3, RRBP1, FCRL3, POLI, SURF1, PFKFB1, SPEN, CNOT11, PLCB1, BAZ2B, TNC, HTRA4, EXOC3L1, DHTKD1, FBLN1, TAF15, PGGHG, SRC, PDE6B, MYT1L, MYLK, GRIA1, FBN1, SIGLEC9, SPIDR, SERPINB3, ADARB2, SEC24B, TRIM62, BRD7, MIB2, OR2T33, TMEM108, PRKDC, RYR1, OR2T27, RUBCN, ZNF835, IST1, SERPINI2, SUCLG1, ARMC5, SPATA21, ERICH3, SLC8A2, VN1R5, ZFHX3, DISP1, CYP2C18, GAGE1, COL24A1, UBE2W, ANK3, PKD1, ORM2, GPR75, SLC22A1, EPB41L4B, TRIM15, OTUD3, OR2AK2, TGFA, KCNC1, POU3F4, HRG, POTEH, PRAMEF12, TUBGCP3, LINGO4, SFMBT2, FNDC3B, C11orf96, PBX1, DLGAP2, ZNF814, GPR20, ZNF711, YWHAZ, PXDNL, OR2M5, SPG11, MAPK6, PIK3R4, KRT8, BMF, YEATS2, MYH2, ZBTB37, FCGBP, TEX50, RASA4B, HCN1, GPR171, YAP1, ARMC10, VPS35L, OR6C65, ZNF391, CSH1, ATAT1, TBC1D19, CNOT1, OR8K5, GP1BA, ZNF274, SPICE1, GPA33, DTNA, TPST2, ATXN1, CFAP57, TCAF2, TLE2, CTSW, ASTN1, SPATA13, EPB41L3, SEC14L6, KAT6A, NTRK2, CBLL1, FAM228B, FARP2, OPN3, MUC16, SPHKAP, FAT3, SIGLEC10, PLPP7, OPCML, CNTNAP2, SPDYE5, PCLO, IFI44, FSHR, GPR149, P2RX2, STON2, CLEC18C, UNKL, TNXB, UMOD, MIA3, CCNY, SETD7, NCOR1, ZNF771, PAGR1, EYS, CCDC27, ANKRD33, CDH20, MYF5, CENPE

Column: mmc6.xlsx-T12-Gene_refGene
Caption: Patient SCLC 3 Annotated Mutations by Sample
Genes (565): NIT2, FCN3, CRYBA2, GOLGA8N, OR5AC2, OR2F2, TPTE, LRRC43, SLC15A1, MIB2, ATN1, C11orf96, FRMD3, ZFYVE19, DUSP19, SERPINI2, ANK3, KRTAP5-8, CLVS2, NBPF6, TTC6, VPS35L, NUDT16L1, RRBP1, TLE2, FMO1, CCT6B, KRT75, CSMD3, CSN3, PGGHG, DPYD, HECTD4, KCNA1, SOX30, DDX53, ZNF814, TRIB3, OBSCN, CFAP57, PBX1, DDX54, ST18, VPS13B, SHISA3, CDH20, ATP2C1, NPIPB15, OPN3, DZANK1, ASIP, ZFAND4, WBP11, MAF, GPI, ITPKC, CD300LG, SPATA13, MUC20, RASA4B, GDF6, PFKFB1, CCN2, SLC8A2, HDC, SPICE1, ANHX, PXDNL, COL4A2, IRX4, HERC4, SLC26A7, NEK10, NALCN, FOXE1, ANAPC1, OR5AN1, SH2B1, SLC14A2, DOCK10, FRMD4A, SIGLEC10, STK39, LRTM3, NUP155, SEC22B, QKI, DHRS1, SYNRG, SYT6, ITGB3BP, EYS, TIGD4, OR4K5, OR2M5, ZFHX3, OPCML, MYT1L, LIX1, SLC22A1, CYTL1, PAK3, DOCK4, IFI44, AUTS2, COL24A1, VCAN, ATF7IP2, GCC1, TMTC4, FCN1, PCDHA5, MUC19, EPS8L1, CHRM2, CHRM1, SART1, TRIM51, OR8K5, MAPK6, PIK3R5, BLTP1, ENAM, SPEN, BAZ1B, TESC, ZNF274, IL10RB, SEC16A, KIF26A, HCN1, EFR3A, ARMC2, NLRP3, SYNE1, HMCN1, TFAP2E, HTR7, PRODH, DRC1, TMEM145, ARMC5, GPR108, USH2A, CYP2C18, DIO2, AMFR, SPMIP3, PLXNA2, TRA2A, TCAF2, POTEM, FIG4, OTOGL, GPX5, HIC2, PLCB1, ZNF691, ZXDC, COL14A1, RGSL1, SLC9A9, CCDC27, NFRKB, HECTD3, BDKRB1, DOC2A, SH2B2, ZSCAN20, FAM234B, GPR61, CNR1, LRFN2, RASSF6, OFD1, SMG1, LINGO4, GPR20, DISP1, TSNARE1, OR7A5, USP29, SGCZ, SPTBN1, GPR17, UBTFL1, AMPD1, ATP2A3, INSC, ZNF211, UNKL, MTHFD1L, DLGAP2, SOX17, CNOT11, OR6C65, CFAP46, CEP170, FBXL17, SEC24B, GPR171, AJUBA, B4GALNT2, SOST, VGLL2, VWA5B1, ADARB2, VWA3B, UNC5A, SEC14L6, GLIS3, EPB41L3, PRSS22, SUCLG1, ATXN1, BCL2L14, CYRIB, VN1R5, DZIP3, WASHC5, CFAP44, FAM78B, FCGBP, NPR3, OR1S2, PRKDC, BRF2, DENND6B, PCDH11X, SCN2A, INSL4, DTNA, PLEC, NYAP1, GGTLC2, ZNF835, TNFRSF4, BARD1, CD86, ROS1, SERPINA3, LTV1, RNF222, ITGAX, CTAGE6, CIB2, LRP1B, NFYB, TAF1L, COL6A5, MYO18B, TNXB, TSLIG3A, SPG11, TATDN3, CROT, MYF5, PDE1C, PAX4, TMED5, CLDN5, ZNF175, MAP3K9, DDHD1, POLI, CCNY, MUC4, TMC1, TRHDE, SPEG, DHX57, TMEM108, CHRM3, PLSCR5, SIPA1L3, PDE6B, ERC1, TTN, TBX18, ATAT1, SMYD2, CYP4F8, LOXL2, TBX15, SRC, AP4B1, TLN2, GRAMD1A, MAGED1, FGB, HS6ST2, SPEF2, GPR75, MYLK, CDHR4, CNTNAP3, CDH11, FPR3, NSL1, MAGEB17, KRT8, BANK1, TRIM15, UBN1, GAGE1, SCN10A, TRDN, PEAK1, MEI4, C19orf73, OR52L1, MEFV, AXDND1, SALL3, SETD7, CSF3R, SFMBT2, CACNA1S, SPHKAP, ABCC8, ZNF771, STRN4, THBS2, DYRK2, ZFHX4, NCOR1, OAS2, DMC1, USF3, FHIP2B, TBX5, PKD1, PLXNB2, ABTB2, FANCD2, MYH2, HYCC1, BRD7, TAAR2, UBC, TMPRSS13, WDR7, KIAA2012, KCTD1, LRFN5, TBC1D3B, RPGR, GABRB3, TBX21, KRTAP10-4, TLR3, TRMT9B, GRIA1, PRX, F13A1, PCDHGC5, CGREF1, PAGR1, SORBS2, DSG4, EXOC3L2, GK5, CCDC141, EPB41L4B, POU3F4, CENPE, OR2T2, LINGO2, SERPINB3, FAM186B, FBLN1, DNAH9, OR2AK2, SIGLEC6, COL10A1, CRISPLD1, FSHR, C8orf34, NCAM2, TDRD6, SPATA21, YWHAZ, SURF1, RPS12, TRIM9, CNOT1, UBE2W, BAZ2B, SF3B6, NOTCH2, FAP, SLC9A3, IFT56, TSPYL6, SLCO2B1, TPST2, SPIDR, MEP1B, CTSW, HGF, FCRL3, OR6T1, CTTNBP2, UMOD, SYT12, MMRN1, TMEM132D, AHNAK2, LGALS9B, ADAMTS3, CNTNAP2, L3MBTL3, PRAMEF12, RTL3, SCAMP3, GNL1, FOXP4, TRIM62, CES4A, SYT14, AMOT, CARM1, PLEKHH2, ZDHHC13, ZBTB37, RYR2, YEATS2, CSMD2, ANKS1B, KCND2, DNMT3B, ANKRD17, MYH14, EFHD1, SLC2A3, ZCCHC4, UGT2B17, NUP214, TBC1D19, CRAMP1, WIZ, ITIH6, RBBP6, EML5, XPO1, CSMD1, PIK3CG, CALN1, CCDC91, AP1M2, SGPL1, MLF1, GPATCH2L, MYH8, DMD, OR2M4, SERPINE1, UNC93B1, IGSF3, KCNA5, CGNL1, RASD2, ZNF711, OR10G9, UGGT2, EPS15, SLC30A8, SIGLEC9, P2RX2, FAT3, STON2, BFSP2, SDK1, FBN1, COL5A3, CREG1, FAM47C, TPPP, FBXO36, TTC27, CSH1, PAPPA2, CAPZA1, HRG, LARP7, LCN1, ADAMTSL1, SP140L, TUBGCP3, SIK3, NTRK2, SNAP91, GPA33, AGAP4, TGFA, FARP2, POTEH, PARG, CD300LB, NPHP3, HSPB7, SIRT7, SLC17A6, PDE4DIP, SPATA3, SAMD4A, FNDC3B, OR12D2, SMO, BMF, LAMA5, SYCP2, FLNB, EEF1A1, DTHD1, TCN1, PLPP7, NOS3, SNRPB, CUL1, TMEM170A, PTH, PCLO, SCAF11, IDO2, PUF60, MRAP, MYB, LAMA2, SKI, TP53, OR51A4, ATP8B4, ANKRD33, CBLL1, ATP13A5, HRNR, TEX15, NEUROD4, KCNC1, PAH, RNF113B, ABCA13, OR2T35, ERICH3, EPHA7, ZNF875, DDRGK1, SDCCAG8, RUBCN, PIK3R4, SLC15A4, NRXN1, ASTN1, HOXD8, CFAP61, GPR149, GUCY2C, TRPM8, TAF15, NPIPB5, MUC12, IFNA17, GOLGA6L4, OR4A5

Column: mmc6.xlsx-T13-Gene_refGene
Caption: Patient SCLC 3 Annotated Mutations by Sample
Genes (590): OR4K5, CSF3R, OPCML, PRKDC, HGF, CDH20, MYB, PCDHA5, IRX4, RAI1, CLVS2, TTN, SIGLEC10, CD300LG, ERVV-2, CNTNAP2, GPX5, DPPA2, TTC6, HECTD4, ANKRD17, FHIP2B, PIF1, TPTE, ATP2C1, ACKR3, TPST2, CARM1, CCDC91, OPN3, FOXP4, MRAP, RASD2, LRFN2, TMCO4, NBPF6, LAMA5, SYCP2, SLC8A2, PLXNB2, VPS53, NALCN, ATP11A, ZDHHC13, DET1, FMO1, TEX15, VWA3B, GPR75, FARP2, OR52L1, MTARC2, AUTS2, TCAF2, GOLGA8N, ENAM, TP53, CIB2, FURIN, CENPE, SUCLG1, USF3, DZIP3, BDKRB1, TRHDE, GABRB3, SCAMP3, MUC20, PPFIA4, GPR149, SAMD4A, TBC1D19, FAM234B, MYH8, CNOT11, DRC1, FAT3, UBN1, TBX18, CBLL1, CD300LB, MAGEB17, HTR6, VN1R5, DDX53, PCLO, UTP11, WDR7, QKI, NCOR1, NUP214, MLF1, ANHX, IFI44, ATP2A3, SMYD2, FPR3, MYH14, RASA4B, DYRK2, HRG, IRF5, PRODH, PIK3R4, CTSW, RBBP6, NUP155, TSKS, MUC12, FBXL17, GPATCH2L, RNF113B, SERPINI2, OR2C1, PRKCB, TRAPPC12, TSNARE1, PDE6B, TCN1, LCN1, PGGHG, ZFHX3, NOS3, NIT2, HCN1, PLCB1, PLSCR1, ZNF691, MIB2, OR12D2, FAM78B, DNAH3, AP2B1, CNOT1, FAP, IL10RB, CYP2C18, ARMC10, FBXO30, CNR1, WIZ, RTL3, SCN2A, LRRC43, GPI, PLEKHH2, ZNF843, LAMA2, PLSCR5, PKD1, SLC26A7, IFT56, ZSCAN20, CYTL1, OR2AK2, P2RX2, USH2A, ZNF274, SCN10A, SLC17A6, MYH2, RASGRF2, UBB, CNTNAP3, FNDC3B, FBN1, OR10G9, ZNF99, CALN1, RBFOX1, MAST2, GPR17, OAS2, TPPP, CFAP61, CCNY, TMEM132D, CHRM3, DCN, TRA2A, FRG1, CLEC18C, GLIS3, EPHA1, ANAPC1, VWA5B1, OR8K5, GRAMD1A, ADH1B, CRISPLD1, TGFA, ATP10A, ARMC2, TAF1L, KRTAP10-4, PAK3, TLN2, DPYD, HMCN1, FLNB, NOTCH2, PRSS22, TBX15, PIK3R5, ASTN1, TLR3, SCAF11, DOCK4, ATAT1, HTR7, VPS35L, MAGED1, BLTP1, MEFV, DISP1, PLPP7, CFAP44, DOC2A, SEC14L6, GINM1, TBC1D3B, ZNF835, ZNF862, BARD1, SERPINB3, CDH11, EML5, SOX17, BAZ2B, CCDC141, CHRM1, MAPK6, MYBBP1A, POTEH, EFHD1, MYF5, SLC15A1, SETD7, RASSF6, RGSL1, NGLY1, RALA, NBEAL1, FAM47C, RYR2, SLC15A4, DDX54, NLRP3, DOCK10, EPS15, INSL4, TMED5, PLXNA2, GOLGA6L2, USP29, PAX4, WASHC5, CARD6, C19orf73, FCGBP, LTV1, OR2M4, BRF2, FGB, CFAP57, COL24A1, SFMBT2, KIAA2012, PTH, MUC19, PRX, ASGR1, ADAM21, TAF15, HS6ST2, ZFHX4, TRMT9B, CUL1, PXDNL, OR2T2, SYT12, AP4B1, GUCY2C, TTC27, FBLN1, DLGAP2, DNAH9, SRC, UBE2W, ZNF711, TMEM145, FANCD2, TIMD4, SLC9A3, LOXL2, MYLK, KCND2, UNKL, FSHR, ABTB2, GAGE1, OR5AN1, SPATA13, CES4A, C9orf43, U2AF1L4, PCGF2, RPGR, GK5, ATP8B4, VPS13B, TAAR2, EYS, SYNE1, AHNAK2, OR6T1, CROT, IWS1, NPIPB15, CYRIB, DIO2, AXDND1, PCDHA7, SLC2A3, MEI4, AJUBA, KIF1C, PLEC, PBX1, SORBS2, EXOC3L2, NRXN1, HDC, HSPB7, SHISAL1, CGREF1, ZBTB37, CACNA1S, DNM3, PCDHGC5, DZANK1, ZNF462, DNMT3B, COL10A1, TBC1D31, BANK1, YEATS2, OR51A4, TMTC4, MAP3K9, CREG1, EPB41L4B, TMEM108, ITIH6, DMC1, FCN1, EPHA7, NEK10, LRP1B, CSN3, PARG, MYO18B, CCN2, MUC16, SURF1, PCDH11X, CYP4F8, UGGT2, OFD1, SDCCAG8, ACR, OTOGL, ZNF28, CHRM2, ZXDC, PRAMEF12, SEC22B, UNC5A, ITGAX, TNFRSF4, SPG11, PDE1C, OR4A5, SYT6, MICA, PAPLN, GGTLC2, SPON2, PAGR1, ADAMTSL1, KCNA5, BFSP2, STK39, PUF60, GDF6, UBTFL1, ADARB2, CTAGE6, L3MBTL3, ZNF771, ABCA13, UGT2B17, IGSF3, CLDN5, AMFR, PAH, LINGO4, ABCC8, STON2, POTEJ, MMP16, TSLIG3A, GPR20, CDHR4, KIF26A, OR6C65, KCNH7, TUBGCP3, OR11H2, SIRT7, NTRK2, FBXO36, LRTM3, XPO1, CD86, VGLL2, SPEN, RGPD1, CSMD3, ADAMTS3, OR1S2, HIC2, ATP13A5, BAZ1B, GPA33, ITPKC, MUC4, CCDC27, OR5K3, AMOT, THBS2, SLC14A2, PPWD1, SEC24B, PEAK1, SGCZ, TBX5, COL6A5, TSPYL6, WBP11, DTNA, GCC1, SPATS1, PTPN2, GPR61, YWHAZ, LIX1, RPLP0, CGNL1, OR2F2, C11orf96, CSMD1, ANKRD33, AMPD1, SNAP91, DUSP19, DSG4, POU3F4, LINGO2, SPMIP3, RNF222, ZCCHC4, SGPL1, ST18, ZNF175, MTX1, KCTD1, SH2B2, NUDT16L1, ANKRD36, SHISA3, TMPRSS13, INSC, SIGLEC9, NFRKB, ITGAE, COL5A3, TDRD6, TRIM51, LRFN5, SPEG, OLFM1, GNL1, ERC1, IFNA17, LTK, SART1, IST1, SORBS1, KCNC1, SPICE1, SIPA1L3, CSH1, RPS12, SLC26A9, ATN1, TMEM160, NSL1, IDO2, SNRPB, SPTBN1, LARP7, VCAN, ZNF814, ERICH3, COL4A2, ANKS1B, NCAM2, NPHP3, OXCT2, DENND6B, UMOD, FIG4, SDK1, ARMC5, ITM2A, OR2M5, BRD7, ATXN1, EFR3A, CRAMP1, TRIM9, GPR171, OR5AC2, AP1M2, ZNF211, KRT8, SPATA21, MYT1L, TRIM62, ZNF391, SPEF2, BCL2L14, CAPZA1, TMC1, TLE2, CEP170, TESC, BMF, SEC24D, NYAP1, TFAP2E, OBSCN, GRIA1, BNC2, HECTD3, LILRA4, B4GALNT2, TRIM15, FCN3, RAB11FIP5, RRBP1, COL14A1, SLC38A6, POTEM, NPR3, OR2T35, TRPM8, TRPA1, SIGLEC6, ADGRV1, SLC30A8, MMRN1, PIK3CG, POLI, GPR108, C8orf34, EPB41L3, SALL3, ITGB3BP, STRN4, PFKFB1, HERC4, ANK3, SYT14, CCNT1, RUBCN, FCER2, FCRL3, UBC

Column: mmc7.xlsx-Bx-Gene_refGene
Caption: Patient SCLC 4 Annotated Mutations by Sample
Genes (201): UBC, CAPS2, ZNF10, ZIC1, APBA1, TBKBP1, ABHD17A, GSTM5, ARHGEF10, TRAPPC9, ZFP36L2, SOX30, TRAP1, PPP4R4, GPR162, GGT1, RTN4, OSMR, HIVEP2, TRPC3, KIF2C, CUX2, GIPC3, OR4D10, CCDC178, EYS, PPP1R26, ZYX, SLC9A4, OR5P2, ANO5, TOP3B, PAFAH1B2, DSCAM, DCAF8L1, CXADR, CD80, ISL1, ZNF780A, ANKRD17, AK1, OR5AP2, TNN, PCDHB2, BTN1A1, SMARCAD1, PRMT2, GOLGA6B, MAPK1, KRT77, RELN, HTR3B, TCIRG1, PDE10A, ADAM21, PITX3, HK3, NPIPB11, CPZ, BRWD3, GOLGA6L6, KRTAP10-4, RYR2, AKT1S1, FRG1, HSPD1, KRT1, FCGR3B, GID8, SYTL4, GDA, ALPK1, SHANK3, ZNF831, FSCB, FBN1, EML5, MUS81, ADGRL3, DDX19B, COL4A6, TDRD5, ARMC3, MYLK4, ZNF800, TNC, OR4C16, NPIPB5, DTX2, OTOP1, RUFY1, SPATA31A6, LRP1B, PCDHB12, PCDH11X, SVIL, CCNB3, ASPM, PRDM7, NDRG1, LRCH1, CCT8, NKX2-2, CREB3L1, GRM1, KPNA2, ENDOD1, SPATA31A3, FBXL7, ECE1, MTCL1, ACIN1, JAGN1, KCNH7, SIGLEC5, SEMA3E, FHOD3, ASH1L, BRINP3, LRFN5, ZFHX4, HYDIN, FBXW10, IFT122, ORAI3, AZGP1, TTN, MUC6, GPR68, RESP18, NXPE1, CTSA, RASSF8, HTR1F, SCN11A, PTPN9, VCX3B, SVOPL, PIKFYVE, KIF21A, MON2, RAB3GAP1, MROH5, TRIM49C, ITGA10, TRMT2B, CKAP2, TP53, FGL2, GM2A, F11, OR4K15, F13A1, USP9Y, CACNB2, SLC13A4, LY6G6D, PCLO, RB1CC1, SBSN, SLC12A7, OR11H2, MEX3C, CGREF1, OR11H1, BIRC6, LMF1, XRCC5, JAKMIP3, POTEE, FLNB, REG3G, MMP16, TSPAN19, BACH1, BRCA2, ASTN2, AGFG2, DSPP, USH2A, KCNK9, ADAMTS16, PCDHA13, NF1, DONSON, MYPN, TC2N, RTP1, MORC1, CEP57, SLC50A1, RNASET2, ART5, CDC27, FRG2B, IRF2BPL, TRPM6, TRPM1, NLGN2, GJB4, NLRP7

Column: mmc7.xlsx-T1-Gene_refGene
Caption: Patient SCLC 4 Annotated Mutations by Sample
Genes (215): CREB3L1, SIGLEC1, EYS, NBPF4, FGL2, MON2, CEP57, GPR68, ZFP36L2, KNDC1, SPATA31A3, SNTB1, SLC50A1, AZGP1, ADAMTS16, PRMT2, TBKBP1, MORC1, NBPF3, TRPM6, NSUN6, RESP18, ORAI3, SLC12A7, ANO5, ADAM21, AGFG2, AKR1C2, SVOPL, PIKFYVE, GPR162, TCHH, ZNF800, ADGRA2, FLNB, ASH1L, GRM1, OR4D10, ARHGEF10, WASHC1, DSCAM, JAGN1, RELN, CTSA, NF1, ECE1, RAB3GAP1, ASTN2, TGM4, BHLHA9, GID8, KCNA2, BRINP3, LRP1B, LY6G6D, DTX2, F13A1, RHPN2, DRICH1, LMF1, CUX2, HTR3B, IFT122, IL33R, DDX19B, EML5, SCAF1, FRG2C, ZNF780A, MAPK1, MUS81, PRDM7, CKAP2, COPS4, BCORL1, TTN, HIVEP2, DENND10, OR5AP2, NLRP7, NLGN2, TRIM49C, KHNYN, FRG1, ITGA10, ENDOD1, TCIRG1, DONSON, ATXN1L, BRWD3, PTPN9, RUFY1, ESX1, CXADR, PCDHA13, PLPP5, PPP1R26, ISL1, ADGRL3, PANX2, RB1CC1, GM2A, SLC35E2B, OR4K15, RTP1, SCN11A, PPP4R4, F11, GSTM5, SEMA3D, RHBDF1, SLC9A4, KIF2C, PCDHB12, ZNF10, KRT77, PRKCG, FHOD3, SKOR2, GBP7, OR4C16, PCGF3, SEMA3E, VASH2, OR4C3, GOLGA8J, BIRC6, ANKRD17, NDRG1, TMEM247, PPL, HAO2, LRFN5, MTMR10, GGT1, MOB3B, DNA2, PCDH11X, ART5, TSPAN19, PTCH2, CAPS2, PNKP, ZNF831, FAM47C, KCNK9, MUC6, ZIC1, OR8I2, ANKK1, HK3, SHANK3, SIGLEC5, TRIM21, HRNR, OSMR, TRMT2B, MEX3C, BACH1, AKT1S1, KCNH7, KRT1, PCDH15, PCLO, TNC, REG3G, TC2N, SBSN, MYPN, ZYX, FCGR3B, TUBB8, MUC12, MYLK4, BTN1A1, RASGRF1, NPIPB15, SLC13A4, COL4A6, TRPM1, SKA3, PDE10A, MACF1, NPIPB5, SYTL4, DBNDD2, KIF21A, CD80, NKX2-2, TM4SF20, TRAPPC9, KRIT1, APBA1, MMP16, FSCB, CCDC178, TDRD5, ADAM28, JAKMIP3, TP53, TRAP1, CGREF1, VPS13A, PAFAH1B2, FBXL7, GDPD5, SVIL, MGAM, COPA, FBN1, NBPF6, CPZ, LPAR4, ZFHX4, NOTCH2

Column: mmc7.xlsx-T2-Gene_refGene
Caption: Patient SCLC 4 Annotated Mutations by Sample
Genes (208): TP53, TNC, SPATA31C1, JAKMIP3, MORC1, PTPN9, AGBL4, RB1CC1, ZNF780A, ZYX, KRT77, KIF2C, PNKP, MUS81, SLC35E2B, AZGP1, NLGN2, TRIM49C, ITGA10, ADAMTS16, PIKFYVE, MAPK1, KCNA2, GDPD5, SCAF1, AKT1S1, IL33R, OR4C3, LMF1, GPR68, NDRG1, PDE10A, PTCH2, ZFP36L2, ZNF831, PANX2, ENDOD1, PLPP5, CXADR, SLC13A4, SLC9A4, CEP57, FCGR3B, BIRC6, HRNR, SEMA3E, MEX3C, MMP16, TSPAN19, MTMR10, SKOR2, GM2A, HTR3B, PCLO, PCDH11X, TRAPPC9, RAB3GAP1, SPATA31A3, FBN1, OR4D10, TDRD5, TRIM21, VPS13A, FBXL7, ZIC1, POT1, MYLK4, FBXW10B, JAGN1, HIVEP2, PRKCG, SHANK3, IFT122, ARHGEF10, PITX3, ADGRL3, CGREF1, OR5AP2, TTN, BHLHA9, GBP7, CCT3, GOLGA8J, NBPF4, BRWD3, CTSA, FLNB, GID8, RASGRF1, MON2, DNA2, OR8I2, TRIM23, NKX2-2, TGM4, TRPM6, CD80, RELN, PAFAH1B2, HAO2, ZNF10, RESP18, SYTL4, SIGLEC1, DSCAM, TRAP1, HK3, OR4C16, MYPN, COL4A6, TC2N, CPZ, ECE1, DONSON, LPAR4, SVIL, PITX2, MUC6, SLMAP, ADGRA2, FSCB, AGAP4, GRM1, OSMR, ZNF800, DTX2, SLC50A1, RAB11FIP1, CCDC178, TCIRG1, DDX19B, PRMT2, APBA1, ANO5, KRIT1, SNTB1, MACF1, AGFG2, LRFN5, PPL, KIF21A, SLC12A7, ADAM21, KCNH7, CAPS2, F13A1, PPP4R4, PCDHA13, RUFY1, REG3G, GGT1, NLRP7, TCHH, F11, BTN1A1, WASHC1, PRAMEF4, RTP1, CREB3L1, ASTN2, KRT1, PRDM7, BACH1, MUC22, TRPM1, CKAP2, NBPF6, GOLGA6L6, ZFHX4, COPA, ORAI3, PPP1R26, MUC12, SBSN, TBKBP1, ISL1, SECISBP2, BRINP3, SEMA3D, SPDYE6, GPR161, LRP1B, DRICH1, SCN11A, CUX2, GPR162, LY6G6D, WDR72, SVOPL, ART5, EML5, ADAM28, ANKRD17, KNDC1, BCORL1, ANKK1, NF1, KCNK9, FHOD3, KHNYN, FGL2, PCGF3, EYS, DBNDD2, OR4K15, TRMT2B, SIGLEC5, ASH1L

Column: mmc7.xlsx-T3-Gene_refGene
Caption: Patient SCLC 4 Annotated Mutations by Sample
Genes (202): TSPAN19, CEP57, UBC, RFC1, PLEKHA6, NBPF4, PITX3, CUX2, PTCH2, NBPF3, OR4C16, SCN11A, ANKK1, REG3G, ORAI3, CAMTA1, SHANK3, PIWIL4, NF1, MYPN, ARHGEF10, PANX2, TDRD5, JAKMIP3, ADGRA2, SEC31B, GRM1, SCAF1, FGF17, EML5, TBKBP1, FCGR3B, ZIC1, NKX2-2, F13A1, RESP18, PCDHA13, ADAMTS16, TTN, OSMR, IL33R, ZFP36L2, ZYX, GID8, LY6G6D, BTN1A1, BACH1, VPS13A, HMCN2, HS6ST2, OR4K15, KLHL38, COL4A6, ANKRD17, TRAP1, RAB3GAP1, FGL2, RB1CC1, ZNF800, DDX19B, AGFG2, ECE1, CGREF1, TRAPPC9, AZGP1, CHD8, MAPK1, MEX3C, DAP3, ADAM28, CD80, VIRMA, MON2, KIF2C, ZNF831, PRAMEF4, RELN, USP24, KCNH7, LRFN5, ASTN2, NBPF6, OR5AP2, DTX2, PRAMEF17, PAFAH1B2, CAPS2, BCR, HRNR, SEMA3D, SNTB1, CXADR, OR4D10, KRIT1, GPR68, SYTL4, PTPN9, BCORL1, PCDH15, SIGLEC5, BRINP3, ZNF10, SPDYE6, TP53, CCDC178, OR8I2, RUFY1, MYLK4, BIRC6, FAM149A, DONSON, MED29, TRPM6, SLC13A4, PRMT2, HTR3B, SLC50A1, FBN1, CTSA, ZFHX4, SPATA31A3, LMF1, PIKFYVE, HIVEP2, RTP1, PRDM7, PPP4R4, TNC, CYGB, SLC12A7, KRT77, KCNK9, EYS, AUNIP, EVC2, ANKDD1B, GM2A, PCGF3, MACF1, ITGA10, MAP1A, KIF21A, FBXW10, HK3, ANK2, KRT1, SEMA3E, VIT, ENOX2, SVOPL, GPR50, FBXL7, INSM1, F11, RAD51B, FSCB, ENDOD1, NLGN2, FHOD3, CREB3L1, IGFN1, CKAP2, MUC6, TRIM49C, IFT122, ISL1, TRMT2B, TC2N, TCIRG1, SLC9A4, GPR162, MORC1, CFAP74, BRWD3, WASHC1, LRP1B, NTRK1, ADAM21, TRPM1, MMP16, JAGN1, GPC5, NPIPB4, ZBTB44, NDRG1, PPP1R26, GBP7, PDE10A, DSPP, COL5A1, ASH1L, FAM13C, APBA1, MTMR10, MUS81, PCLO, PER3, ADGRL3, GOLGA8J, FLNB, CPZ, DSCAM

Column: mmc7.xlsx-T4-Gene_refGene
Caption: Patient SCLC 4 Annotated Mutations by Sample
Genes (199): ZFP36L2, CAPS2, ADAMTS16, SLC9A4, PRAMEF17, SVIL, LMF1, VPS13A, SEMA3E, GPR162, NDRG1, DNAAF19, ORAI3, ART5, KMT2D, SLC50A1, FBXW10, PIKFYVE, OSMR, IL33R, ANK2, OR4C16, KIF2C, KCNH7, ISL1, WASHC2C, SLC12A7, F13A1, MEX3C, TNC, PRB3, BCORL1, LY6G6D, RUFY1, PCDH15, ANO5, APBA1, HRNR, PDE10A, BCR, TC2N, NPIPB5, BRWD3, JAGN1, MYPN, COL4A6, DRICH1, FRG1, FGF17, DSPP, LRFN5, PRAMEF4, KRT77, TRAPPC9, SCAF1, NBPF3, CREB3L1, NPIPB11, TSPAN19, ANKRD17, CTSA, TRMT2B, OR4D10, PCDHA13, BIRC6, PAFAH1B2, RELN, ASTN2, TRPM6, FLNB, AKT1S1, SEMA3D, ASH1L, CCL11, NKX2-2, PANX2, MMP16, OR2T35, FAM149A, AGFG2, SINHCAF, MUS81, PPP4R4, NBPF6, BRINP3, USH2A, TDRD5, RFPL4A, MACF1, ADGRL3, ZNF831, NBPF4, OR51A4, CD80, VEGFB, CPZ, CGREF1, ITGA10, CEP57, HK3, USP24, SYTL4, TRPM1, JAKMIP3, GPR50, FBXW10B, TRAP1, ZYX, CXADR, PCLO, MTMR10, SLC13A4, ANKK1, CCDC178, ZNF10, TBKBP1, PPL, MTPAP, PTCH2, RTP1, GOLGA8J, GBP7, KIF21A, MUC6, EYS, FSCB, HTR3B, SBSN, DONSON, PTPN9, MON2, CUX2, MORC1, ZNF780A, FCGR3B, MYLK4, ADAM21, FCGR2A, SHANK3, EML5, ACTR3B, PIWIL4, PITX3, IFT122, DSCAM, SIGLEC5, KRIT1, ECE1, TRIM49C, GRM1, LRP1B, F11, NLGN2, TCIRG1, OR8I2, MUC12, FGL2, GID8, WASHC1, BACH1, REG3G, NLRP7, ZFHX4, ENDOD1, OR4K15, NF1, SNTB1, RESP18, HIVEP2, CKAP2, SPATA31A3, DTX2, RAB3GAP1, KCNK9, OR5AP2, PRDM7, ZNF800, TP53, TTN, ARHGEF10, RB1CC1, DDX19B, SLC35E2B, PRMT2, PPP1R26, ADAM28, ADGRA2, FBN1, ZIC1, ZNF148, FHOD3, SVOPL, BTN1A1, FBXL7, MAPK1, GPR68, PCGF3, SCN11A, AZGP1

Column: mmc7.xlsx-T5-Gene_refGene
Caption: Patient SCLC 4 Annotated Mutations by Sample
Genes (202): KCNA2, ADAM21, FRG2B, PITX3, SLC50A1, HIVEP2, ADGRA2, VPS13A, MUC22, PARG, ZNF780A, TRAP1, ASH1L, JAGN1, NKX2-2, SBSN, TRAPPC9, WASHC1, ZNF831, KCNH7, GBP7, MUS81, ODF1, ASTN2, OSMR, OR4D10, FGL2, BRINP3, FGF17, SHANK3, PTCH2, CXADR, TRIM49C, BIRC6, FCGR3B, CTSA, NDRG1, MTMR10, FBN1, PRDM7, BACH1, TSPAN19, PANX2, HS6ST2, SLC12A7, TTN, NF1, BRINP1, HTR3B, GID8, COL4A6, RUFY1, LY6G6D, DDX19B, NLGN2, NPIPB15, LRP1B, AGFG2, RTP1, SIGLEC5, CD80, ZDHHC13, IL33R, CUX2, ZFP36L2, HK3, ADAM28, PIWIL4, GRM1, ART5, CAPS2, RAB3GAP1, ZNF800, PCGF3, OR8I2, KRT77, GOLGA8J, SYTL4, DTX2, TNFRSF19, KCNK9, PDE10A, TMEM247, JAKMIP3, MYLK4, OR5AP2, SVOPL, SEMA3E, TP53, PIKFYVE, KIF2C, SCN11A, ANKK1, PCLO, HMCN2, SPATA31A6, SLC6A15, PCDHB2, ADAMTS16, TCIRG1, APBA1, CREB3L1, ANKRD17, ANO5, PFN2, MON2, NBPF6, ZFHX4, SLC9A4, BRWD3, TRPM6, CCDC178, GPR50, ZIC1, MYPN, FAM3B, NBPF4, AKT1S1, CPZ, BCORL1, TNC, ZNF10, FBXL7, DRICH1, KMT2D, EYS, OR4C16, GPR68, CEP57, KRIT1, ZYX, PPP1R26, MAPK1, CKAP2, TDRD5, FSCB, FLNB, RHPN2, SNTB1, PRMT2, SCAF1, FHOD3, TRPM1, ZNF28, MUC12, IFT122, PCDH15, PAFAH1B2, SVIL, GPR162, RB1CC1, ISL1, PPL, REG3G, LAMB4, GM2A, TRAPPC12, ECE1, CGREF1, MEX3C, ADGRL3, ARHGEF10, TC2N, ENDOD1, NLRP7, USP24, NBPF3, ORAI3, EML5, ITGA10, TBKBP1, F13A1, OR5P2, LMF1, SEMA3D, PTPN9, ERCC4, TRMT2B, GSAP, MMP16, MACF1, AZGP1, SPATA31A3, KIR2DS4, KIF21A, SPDYE6, MORC1, BTN1A1, MUC6, F11, DONSON, HRNR, OR4K15, PCDHA13, SLC13A4, RELN, DSCAM, RESP18, DNAAF19, GSTM5, EVC2, LRFN5

Column: mmc7.xlsx-T6-Gene_refGene
Caption: Patient SCLC 4 Annotated Mutations by Sample
Genes (208): KRIT1, CCDC178, GOLGA8J, KLHL41, DOCK10, SCAF1, TCIRG1, FBXW10B, RESP18, ANKK1, SIGLEC5, KCNA2, TCHH, CUX2, ANO5, DRICH1, MUC12, FCGR3B, KRT77, PIKFYVE, BIRC6, RAB3GAP1, MYLK4, ADAM21, GPR68, TRAPPC9, GPR162, APBA1, FLNB, HTR3B, PRDM7, OR4K15, ASH1L, ZFHX4, PTCH2, LRP1B, PRG4, SLC13A4, F11, SLC50A1, DONSON, DSCAM, SLC12A7, MUC6, ZNF148, HRNR, ART5, NBPF6, DTX2, SNTB1, HIVEP2, RB1CC1, GSTM5, LRFN5, MACF1, MTMR10, PPP4R4, KCNK9, SKA3, AKT1S1, ORAI3, RELN, LMF1, ANKRD17, MEX3C, PCDHA13, WASHC1, EVC2, GM2A, ADGRL3, ENDOD1, ITGA10, KIF21A, MMP16, HMCN2, PANX2, SVOPL, SCN11A, VPS13A, ZIC1, CDH11, NDRG1, IFT122, ERCC4, OR8I2, SEMA3D, DSPP, PDE10A, ZNF831, TC2N, JAKMIP3, NLRP7, MON2, PPL, ADAMTS16, SBSN, ECE1, MAPK1, FAM149A, CREB3L1, RTP1, CKAP2, SPATA31A3, TRMT2B, NBPF4, MUC22, BACH1, EML5, FGL2, JAGN1, PPP1R26, AZGP1, SYTL4, SLC7A14, SEMA3E, MUS81, KIF2C, OR5AP2, OR4D10, BTN1A1, SHANK3, PIWIL4, SLC6A15, PRMT2, GBP7, DMKN, KCNH7, COL4A6, AXIN1, GPR50, TONSL, CDC27, TRPM6, TDRD5, HK3, EYS, VEGFB, OSMR, KRT1, SPDYE6, CD80, FHOD3, TP53, TSPY1, ODAD2, TSPAN19, TTN, ZNF10, ZNF800, DPYD, LY6G6D, PITX3, PTPN9, RUFY1, NKX2-2, CTSA, ZFP36L2, OR4C16, AGFG2, ISL1, NCOR2, TNC, PCLO, F13A1, FBN1, MYPN, BRWD3, TBKBP1, TRAP1, ZYX, PDZK1IP1, CPZ, TRIM49C, PCDH15, USP24, MORC1, TRPM1, RHPN2, SLC9A4, SLC35E2B, IL33R, CXADR, GID8, BCORL1, NF1, ARHGEF10, CAPS2, ZNF780A, DDX19B, CEP57, GRM1, DNAAF19, PCGF3, REG3G, ASTN2, GAGE2A, FBXL7, TTLL11, MEFV, TMEM132D, BRINP3, CGREF1, FSCB, TMEM52, ADAM28, ADGRA2, PAFAH1B2, NLGN2

Column: mmc7.xlsx-T7-Gene_refGene
Caption: Patient SCLC 4 Annotated Mutations by Sample
Genes (204): FSCB, MUC12, CPZ, TRMT2B, DSCAM, AKT1S1, OR4C16, PTCH2, MTMR10, PRAMEF17, SKP2, FRG1, RAB3GAP1, PCGF3, HTR3B, MON2, FHOD3, PCLO, TNC, TCIRG1, TRAPPC9, MUC6, PPL, FRMD3, RELN, TDRD5, PHF2, TSPAN19, FBXL7, GRM1, LMF1, BIRC6, CREB3L1, CXADR, REX1BD, KRIT1, PTPN9, SLC12A7, ADAMTS16, SLC9A4, EML5, BTN1A1, MAPK1, DNAAF19, MEX3C, NLRP7, ZNF10, ASH1L, KRT1, ADGRL3, ADAM21, DDX19B, GBP7, ZIC1, F13A1, FBXW10, AZGP1, LRP1B, RTP1, LY6G6D, TBKBP1, PANX2, NLGN2, VEGFB, OR4D10, ARHGEF10, ANKRD17, TRPM1, DOCK10, TRIM49C, ZFHX4, ANKK1, CTSA, WASHC1, BACH1, KCNK9, PRMT2, HIVEP2, ERCC4, PIKFYVE, PITX3, IFT122, OSMR, ECE1, LRFN5, ZNF831, VPS13A, MMP16, KCNH7, RESP18, BCORL1, RB1CC1, TMEM247, MACF1, ASTN2, AGFG2, DSPP, CGREF1, ZNF780A, KCNA2, SLC44A1, PAFAH1B2, CD80, KIF1B, OR8I2, ITGA10, SBSN, TP53, PCDHA13, FLNB, SPDYE6, JAGN1, FBN1, NDRG1, KIF2C, NKX2-2, PPP4R4, GOLGA8J, MUS81, TRPM6, APBA1, TMEM132D, CAPS2, SVIL, BRINP3, SCN11A, BRWD3, FCGR3B, CCDC178, DONSON, FGL2, CRB1, ORAI3, GPR68, CDC42BPG, ZYX, NF1, ADGRA2, IL33R, MORC1, SLC50A1, SEMA3E, OR5AP2, DPYD, KIF21A, SLC35E2B, REG3G, SEMA3D, NBPF6, JAKMIP3, PCDH15, SPATA31A3, ZNF681, MYLK4, TC2N, SYTL4, SHANK3, CKAP2, SVOPL, COL4A6, IGFN1, HRNR, ADAM28, PIWIL4, GPR162, SCAF1, ISL1, CFAP74, PPP1R26, OR2T35, ZNF800, OR4K15, ART5, ANO5, DTX2, SNTB1, ZFP36L2, TTN, MYPN, FMO1, HMCN2, SIGLEC5, SLC7A14, KRT77, EYS, AXIN1, PRDM7, IRF5, HK3, GID8, SLC13A4, F11, CUX2, EPHX4, NBPF4, ENDOD1, TRAP1, GPR50, TCHH, CEP57, PDE10A, BLTP1, RUFY1, AGAP6

Column: mmc7.xlsx-T8-Gene_refGene
Caption: Patient SCLC 4 Annotated Mutations by Sample
Genes (218): SYTL4, RELN, FBXL7, DPYD, ADGRL3, GRM1, SHANK3, IQCB1, DDX19B, ASH1L, MYO7A, BACH1, KIF21A, LRP1B, NPIPB5, NOTCH2, DONSON, SLC12A7, ZFHX4, HIVEP2, LRFN5, PPL, ASTN2, ATP10B, ITGA10, MUC6, SLC9A4, ANO5, MACF1, USP9Y, ANKRD17, OR2T35, BIRC6, F11, ZNF831, ORAI3, F13A1, PCDH15, DNAAF19, ZNF780A, QKI, PRDM6, TRPM6, DTX2, SPATA31A3, ARHGEF10, TBKBP1, ZNF10, MON2, KIF2C, KIAA1210, PIKFYVE, OR8G1, MUC12, MTMR10, BCL11B, SVOPL, ADAMTS16, PAFAH1B2, SCAF1, FCRL2, CCDC178, FCGR3B, VEGFB, NFE2L1, BCR, PANX2, USH2A, GPR68, P2RY1, TRMT2B, CD80, DOCK10, FLNB, MMP16, CKAP2, TDRD5, ZFP36L2, CREB3L1, KRT77, SLC35E2B, OR4C16, SLC13A4, CEP57, GBP7, RESP18, ECE1, FBXL17, RGS6, LMF1, HTR3B, MEX3C, PTCH2, BCORL1, OR5AP2, CCDC77, EML5, ADGRA2, MAPK1, MUS81, TSPAN19, BRWD3, TRPM1, KCNH7, TRAPPC9, NLRP7, TTN, SCN11A, ZIC1, DSCAM, EYS, RYR2, IFT122, TMEM247, KCNA2, TCIRG1, OR4D10, WASHC1, NBPF4, AFF3, HK3, CFAP57, MYLK4, ERCC4, COL4A6, NPIPB15, BTN1A1, CAPS2, SPDYE6, ACSF3, LIN54, CPZ, LY6G6D, TNC, SLC50A1, SEMA3E, KRIT1, GPR162, PPP1R26, FHOD3, VPS13A, ART5, IL33R, FSCB, CGREF1, PDZK1IP1, ZYX, FAM149A, RTP1, FAM13A, PRDM7, CUX2, PRB2, PCLO, RUFY1, GOLGA8J, REG3G, ATXN1, NLGN2, EPHX1, PTPN9, SKA3, ENDOD1, SDK1, BRINP1, ANKK1, ZNF800, KRTAP5-5, NELL1, TP53, FCGR2A, NF1, AXIN1, PPP4R4, CTSA, AKT1S1, PCGF3, OR5P2, CXADR, PCDHA13, OR4K15, ASPM, JAGN1, JAKMIP3, SLC6A15, PRMT2, AZGP1, PLXNA2, OSMR, FBN3, SIGLEC5, RB1CC1, PDE10A, DRICH1, ISL1, ADAM21, TC2N, AGFG2, MTMR11, NDRG1, NKX2-2, FGL2, FBN1, HRNR, BRINP3, TRAP1, SEMA3D, TSPY2, GID8, LPAR6, MYPN, APBA1, RAB3GAP1, SBSN, DELE1, RRH, TRIM49C, MORC1

Column: mmc7.xlsx-T9-Gene_refGene
Caption: Patient SCLC 4 Annotated Mutations by Sample
Genes (215): OR5P2, F13A1, MTMR10, ZFP36L2, SYTL4, OR5AP2, DRICH1, GID8, ECE1, CUX2, GPR162, ZNF148, OR4K15, SPDYE6, TRIM49C, BCORL1, SVOPL, KRT77, PCBD2, CAPS2, EML5, SLC13A4, SCN11A, FAM149A, ASH1L, TRMT2B, ASTN2, TDRD5, GBP7, MYPN, KIF1B, ZNF845, PCGF3, SORCS2, RELN, HK3, AGAP6, CXADR, ZFHX4, FRG2B, SBSN, ANKRD17, TRPM6, SLC12A7, TNC, DDX19B, ZIC1, PPL, ZBTB44, MACF1, DPYD, GM2A, DSCAM, PANX2, CGREF1, ARHGEF10, ISL1, HRNR, SCAF1, MEX3C, ADAM21, SKA3, NKX2-2, BRWD3, MORC1, LMF1, OR4D10, FBXL7, TRAPPC9, KCNH7, HS6ST2, ZNF831, FCGR3B, WASHC1, PDE10A, RAB3GAP1, HTR3B, KRIT1, TRAPPC12, HIVEP2, MUC12, ADAM28, PRDM7, FGF17, MAP1A, RTP1, KIF2C, SLC50A1, VEGFB, ADGRL3, DOCK10, ORAI3, IL33R, PRMT2, SLC9A4, PCDHB12, PITX3, GOLGA6L10, AZGP1, LY6G6D, AKT1S1, JAKMIP3, EYS, EVC2, OSMR, FAM13C, BIRC6, ZNF800, ZNF780A, SEMA3E, SEMA3D, F11, CREB3L1, NLRP7, PIKFYVE, FHOD3, RB1CC1, FSCB, DTX2, FSIP2, ADAMTS16, FLNB, MMP16, DSPP, ANKK1, GOLGA8J, REG3G, OR4C16, CKAP2, RUFY1, NOP14, ITGA10, MUC6, TRAP1, KIF21A, PPP4R4, ZNF10, DONSON, COL4A6, PCLO, MYLK4, PCDHA13, RFPL4A, DNAAF19, KCNK9, BTN1A1, MUC22, SPATA31A3, SEC31B, PCDH15, AXIN1, DDX42, CPZ, FGL2, CD80, TCHH, OR2T8, MON2, CCDC178, PIWIL4, TC2N, SHANK3, PTCH2, NF1, MRE11, PPP1R26, GPR68, RFC1, NBPF4, TSPAN19, GRM1, RESP18, IFT122, ZYX, ADGRA2, PTPN9, TP53, APBA1, NBPF6, BRINP1, AHNAK2, VPS13A, SLC35E2B, USP24, CEP57, SNTB1, ANO5, TRPM1, CTSA, TCIRG1, ENDOD1, MAPK1, HMCN2, NDRG1, LRFN5, SVIL, TTN, AGFG2, ANK2, LRP1B, GGT1, OR8I2, MUS81, ERCC4, SIGLEC5, BRINP3, NLGN2, KRT1, FBN1, PAFAH1B2, ART5, BACH1, GPR50, TBKBP1, JAGN1
